Paper: PMC9758493
Source: Rummagene, which extracts columns of genes from supplementary tables. Genes are given as human symbols even where the study used another organism, and not in the table's order.

Column: mmc1.xlsx-96_well_plate_modifiable_templ-Unnamed_4; mmc1.xlsx-96_well_plate_transformation-Unnamed_4; mmc1.xlsx-48_well_plate_miniprep_culture-Unnamed_4; mmc1.xlsx-Final_96_well_storage_purified-Unnamed_4
Caption: the PCR plate to assist in identification. We have included an example .csv template (**Data S1**)  Data S1. Multiwell plate template for sample tracking, related to step3
Genes (5): F2, RLN2, PLEKHM1, C2, DIO2

Column: mmc1.xlsx-96_well_plate_modifiable_templ-Unnamed_7; mmc1.xlsx-96_well_plate_transformation-Unnamed_7; mmc1.xlsx-48_well_plate_miniprep_culture-Unnamed_7; mmc1.xlsx-Final_96_well_storage_purified-Unnamed_7
Caption: the PCR plate to assist in identification. We have included an example .csv template (**Data S1**)  Data S1. Multiwell plate template for sample tracking, related to step3
Genes (5): ARHGEF15, C5, F5, MAB21L3, GPANK1

Column: mmc1.xlsx-96_well_plate_modifiable_templ-Unnamed_8; mmc1.xlsx-96_well_plate_transformation-Unnamed_8; mmc1.xlsx-48_well_plate_miniprep_culture-Unnamed_8; mmc1.xlsx-Final_96_well_storage_purified-Unnamed_8
Caption: the PCR plate to assist in identification. We have included an example .csv template (**Data S1**)  Data S1. Multiwell plate template for sample tracking, related to step3
Genes (6): HMX1, C6, ATP5PF, ACKR2, TWF1, CLIC1

Column: mmc1.xlsx-KingFisherPlates_purification-Unnamed_5
Caption: the PCR plate to assist in identification. We have included an example .csv template (**Data S1**)  Data S1. Multiwell plate template for sample tracking, related to step3
Genes (6): F2, CD80, F8, ENPP3, F5, F11

Column: mmc1.xlsx-KingFisherPlates_purification-Unnamed_6
Caption: the PCR plate to assist in identification. We have included an example .csv template (**Data S1**)  Data S1. Multiwell plate template for sample tracking, related to step3
Genes (5): C7, C12orf57, GPANK1, C4A, WHR1

Column: mmc1.xlsx-KingFisherPlates_purification-Unnamed_10
Caption: the PCR plate to assist in identification. We have included an example .csv template (**Data S1**)  Data S1. Multiwell plate template for sample tracking, related to step3
Genes (6): PRB3, MSH5, C6orf47, C3, C6, C9

Column: mmc1.xlsx-KingFisherPlates_purification-Unnamed_11
Caption: the PCR plate to assist in identification. We have included an example .csv template (**Data S1**)  Data S1. Multiwell plate template for sample tracking, related to step3
Genes (5): DIO3, ACKR2, H1-0, USE1, CENPX

Column: mmc1.xlsx-KingFisherPlates_purification-Unnamed_13
Caption: the PCR plate to assist in identification. We have included an example .csv template (**Data S1**)  Data S1. Multiwell plate template for sample tracking, related to step3
Genes (6): F3, PLEKHM1, ATP5PF, F9, F12, NDUFA2
